Paper: PMC11414708
Gene lists read by software from the paper's tables and supplementary files (Rummagene). Names were converted to human gene symbols, whatever the organism studied; row order is not kept.

Column: mmc2.xlsx-Supplementary_Table_S2-Ferroptosis_geneset
Genes (389): ABCB10, ABCB6, ABCC5, ACADSB, ACO1, ACSL1, ACSL3, ACSL4, ACSL5, ACSL6, ACTB, ADCY10, ADIPOR1, AHCY, AIFM2, AKR1C1, AKR1C2, AKR1C3, ALAS2, ALB, ALG3, ALKBH5, ALOX12, ALOX15, ALOX5, ANP32A, ANP32B, ANXA2, ANXA4, ANXA5, APOC1, ARPC1A, ASAH2, ATF3, ATF4, ATF6, ATG16L1, ATG5, ATG7, ATM, ATP6V1E1, BACH1, BAP1, BECN1, BIRC5, BMAL1, BNC1, BSG, C19orf12, C8orf76, CA9, CARS1, CAV1, CBS, CCDC124, CCL5, CCT3, CD44, CD82, CDC25A, CDK14, CEP290, CHMP1A, CHMP5, CHMP6, CIRBP, CISD1, CISD3, CLTB, COMMD10, COPZ1, COQ2, COX7A1, CP, CREB1, CSRP2, CTH, CTNNB1, CTSB, CTSZ, CUL4A, CUL4B, CUL9, CX3CL1, CYB5R1, CYBB, CYGB, DAZAP1, DCAF8, DDB1, DDR2, DECR1, DECR2, DHODH, DKK1, DLD, DNAJB6, DNAJC9, DPEP1, DPP4, ECH1, EEF1A1, EFEMP1, EGFR, EGLN1, EIF4H, ELAVL1, EMP1, ENO1, EP300, ERBB2, ERCC6, ESR1, ETV4, FABP1, FABP4, FADS2, FANCD2, FBLN1, FBXO31, FBXW7, FDFT1, FH, FKBP3, FMR1, FOXC1, FPR2, FSCN1, FTH1, FTL, FTMT, FUS, FXN, FXR1, FZD7, GABARAPL1, GABPB1, GALNT14, GCH1, GCLC, GCLM, GGT1, GJA1, GLS2, GNB1, GOT1, GPD2, GPX3, GPX4, GSK3B, GSS, GSTZ1, H1-1, H1-10, H1-2, H1-3, H1-4, H1-5, H2AC1, H2AX, HAMP, HCAR1, HDDC3, HELLS, HIF1A, HLF, HMGB1, HMGCR, HMOX1, HNRNPA1, HNRNPA2B1, HNRNPC, HNRNPD, HRNR, HSPA5, HSPA8, HSPB1, IDH1, IDH2, IGF2BP2, IGF2BP3, IL6, IREB2, ISCA2, ITGA6, ITGB8, JAM3, JUN, KAT5, KDM1A, KDM3B, KDM4A, KDM5C, KEAP1, KLF2, KRAS, KRT14, KRT16, KRT18, KRT19, KRT6B, LAMP2, LASP1, LCN2, LDHA, LGALS3, LIFR, LONP1, LPCAT3, LRFN5, LTBP2, LTF, MAP1LC3A, MAP1LC3B, MAP1LC3C, MAP3K5, MAPK1, MARCHF6, MAT2A, MDH2, MDM2, MDM4, ME1, MEF2C, METTL14, MGST1, MIOX, MITD1, MYC, MYCN, MYL12A, NCOA4, NEDD4, NEDD4L, NF2, NFE2L1, NFE2L2, NFKB1, NGLY1, NKAP, NOTCH2, NOX1, NOX4, NQO1, NR1H4, OTUB1, PANX1, PAQR3, PARK7, PCBP1, PCBP2, PCBP3, PCDHB14, PCNA, PDGFRB, PDK4, PDSS2, PEBP1, PEDS1, PHB1, PHGDH, PHKG2, PIM1, PIR, PKM, PLA2G6, PLIN2, POR, PRDX1, PRDX6, PRKAA1, PRKAA2, PRKCB, PRKCSH, PRNP, PROM2, PRRX2, PSEN1, PSMA1, PSMD8, PSME1, PTEN, PTGS2, PYCR1, PYM1, QSOX1, RACK1, RBMS1, RBMX, RBX1, RELA, RETREG1, RHOT1, RNF182, RPL7, RPL7A, RPS2, RPS3, RPS3A, RPS6, SAT1, SAT2, SCD, SCGB1D2, SEMA5A, SESN2, SETDB1, SHARPIN, SIRT1, SIRT3, SIRT6, SKP2, SLC11A2, SLC1A5, SLC25A10, SLC38A1, SLC39A14, SLC39A7, SLC39A8, SLC3A2, SLC40A1, SLC6A14, SLC7A11, SLIRP, SMG9, SNAI2, SNAP29, SOCS1, SOX15, SOX2, SP1, SPARC, SPHK1, SQLE, SQSTM1, SREBF1, SSBP1, STAT3, STEAP3, STK11, STOM, STOML2, STUB1, STYK1, TF, TFAP2A, TFRC, TGFB1, TIGAR, TLR4, TMED8, TNF, TNFAIP3, TP53, TPD52L2, TPM1, TPM3, TPM4, TRIM26, TRIM7, TRPV4, TTBK2, TXNL1, TXNRD1, TYRO3, UBE2D3, UBE2G2, UBE2J2, UFL1, USF2, USP14, USP35, USP7, VDAC1, VDAC2, VDAC3, WDR5, WDR76, WWTR1, XRCC6, YAP1, YME1L1, YTHDC2, YTHDF2, YWHAE, YY1, YY2, ZFP36, ZSCAN25

Column: mmc3.xlsx-Sheet1-Hypoxia_geneset
Genes (200): ACKR3, ADM, ADORA2B, AK4, AKAP12, ALDOA, ALDOB, ALDOC, AMPD3, ANGPTL4, ANKZF1, ANXA2, ATF3, ATP7A, B3GALT6, B4GALNT2, BCAN, BCL2, BGN, BHLHE40, BNIP3L, BRS3, BTG1, CA12, CASP6, CAV1, CAVIN1, CAVIN3, CCN1, CCN2, CCN5, CCNG2, CDKN1A, CDKN1B, CDKN1C, CHST2, CHST3, CITED2, COL5A1, CP, CSRP2, CXCR4, DCN, DDIT3, DDIT4, DPYSL4, DTNA, DUSP1, EDN2, EFNA1, EFNA3, EGFR, ENO1, ENO2, ENO3, ERO1A, ERRFI1, ETS1, EXT1, F3, FAM162A, FBP1, FOS, FOSL2, FOXO3, GAA, GALK1, GAPDH, GAPDHS, GBE1, GCK, GCNT2, GLRX, GPC1, GPC3, GPC4, GPI, GRHPR, GYS1, HACL2, HAS1, HDLBP, HEXA, HK1, HK2, HMOX1, HOXB9, HS3ST1, HSPA5, IDS, IER3, IGFBP1, IGFBP3, IL6, INHA, IRS2, ISG20, JMJD6, JUN, KDELR3, KDM3A, KIF5A, KLF6, KLF7, KLHL24, LALBA, LARGE1, LDHA, LDHC, LOX, LXN, MAFF, MAP3K1, MIF, MT1E, MT2A, MXI1, MYH9, NAGK, NCAN, NDRG1, NDST1, NDST2, NEDD4L, NFIL3, NOCT, NR3C1, P4HA1, P4HA2, PAM, PCK1, PDGFB, PDK1, PDK3, PFKFB3, PFKL, PFKP, PGAM2, PGF, PGK1, PGM1, PGM2, PHKG1, PIM1, PKLR, PKP1, PLAC8, PLAUR, PLIN2, PNRC1, PPARGC1A, PPFIA4, PPP1R15A, PPP1R3C, PRDX5, PRKCA, PYGM, RBPJ, RORA, RRAGD, S100A4, SAP30, SCARB1, SDC2, SDC3, SDC4, SELENBP1, SERPINE1, SIAH2, SLC25A1, SLC2A1, SLC2A3, SLC2A5, SLC37A4, SLC6A6, SRPX, STBD1, STC1, STC2, SULT2B1, TES, TGFB3, TGFBI, TGM2, TIPARP, TKTL1, TMEM45A, TNFAIP3, TPBG, TPD52, TPI1, TPST2, UGP2, VEGFA, VHL, VLDLR, WSB1, XPNPEP1, ZFP36, ZNF292

Column: mmc4.pdf-0-cluster
Genes (12): ABCC5, ALOX5, APOC1, CCL5, CTSB, CYBB, DPP4, FBLN1, FTL, HMOX1, SLC40A1, TNF
